Source: Rummagene, which extracts columns of genes from supplementary tables. Genes are given as human symbols even where the study used another organism, and not in the table's order.

Genes (6): MMP2, MMP9, COL1A1, GAPDH, MMP3, IL6
Column: bmr.0180.f1.docx-1-Gene

Paper: PMC11982614
